Paper: PMC10806268 (part 97 of 167)
Source: Rummagene, which extracts columns of genes from supplementary tables. Genes are given as human symbols even where the study used another organism, and not in the table's order.

Column: mmc5.xlsx-h_all_v2022_1_Hs_symbols-Unnamed_320
Genes (607): ABCG1, ABCG2, ABHD17B, ABL2, ACBD3, ACKR3, ACSS2, ACTA1, ACTA2, ACTN4, ACTR10, ACTR1A, ADAD1, ADAM10, ADAM9, ADAMTS3, AGRP, AKT2, AKT3, ALMS1, ALOX12B, ALOX5, AMDHD2, ANK2, ANK3, ANO1, ANXA5, AP2A2, APLF, APLN, APLNR, APP, ARF5, ARHGAP1, ARHGEF10L, ARL5B, ARL8B, ARMC8, ARNT, ARPIN, ATAD1, ATM, ATP1A2, ATP1A3, ATP2B2, ATP5ME, ATP6V1A, ATP8B4, AVP, B2M, BAG2, BAHD1, BCAS3, BCL6, BDNF, BLK, BLMH, BMP4, BNIP3L, BOK, BPTF, BRAT1, BRK1, BTRC, C17orf75, CABIN1, CACNA1G, CACNA1H, CALM2, CAPG, CAPN3, CAPN6, CAPRIN2, CARD9, CASK, CASP2, CASP3, CASQ1, CAV1, CAV2, CBX5, CCDC39, CCDC57, CCDC88A, CCL2, CCL28, CCL4, CCNA2, CD14, CD2AP, CD3D, CD3G, CD40, CD74, CD8B, CDK10, CDK19, CDK7, CDKL3, CEACAM1, CELA1, CELF5, CEP295, CFAP97D1, CHEK2, CHMP2B, CHMP5, CLASP2, CLEC2A, CLEC7A, CLIP3, CLN8, COLEC11, CPEB3, CSF1R, CT45A6, CTSC, CX3CL1, CXCL17, DDR1, DDRGK1, DDX21, DHX8, DIXDC1, DKC1, DLG4, DMTN, DNAJB9, DNMBP, DST, DUS3L, DUSP3, DYNC2LI1, DYRK1A, EDA2R, EDNRA, EGFR, EGR3, EIF3K, EIF4A3, EIF4B, EIF4E, EIF4EBP2, EIF4G1, ELF1, ENKUR, ENPEP, EP300, EPHA1, EPHA3, EPHA4, EPHB1, EPHB2, EPS8L2, ERCC1, EREG, ERN1, ESRRB, EVPLL, EXD2, EXOC7, EXOSC9, EXT1, EYA2, EZH1, EZH2, F8A1, FADS2, FAM162A, FASLG, FBXL3, FBXL6, FGF13, FGF2, FGR, FH, FLNA, FLRT2, FLVCR1, FOLR1, FOXL2, FOXO4, GABRB1, GABRG1, GABRR3, GADD45B, GALNT12, GAPDHS, GATA1, GATA3, GBA1, GFPT2, GGH, GGT1, GH1, GHSR, GIPR, GJB1, GNAQ, GNG8, GOPC, GPD2, GPR137, GPR35, GPX1, GRAMD4, GREM1, GRIA4, GRK1, GRN, GSTA1, GSTP1, GTF2IRD1, GUSB, H2AC8, H2BC1, H4C11, H4C13, H4C2, HACD4, HAMP, HAUS3, HCK, HCLS1, HDAC2, HES1, HIF1A, HIP1, HIVEP1, HLA-DRB1, HLA-E, HLA-F, HNF4A, HNRNPU, HOMER1, HOXA9, HOXB1, HPS4, HRC, HRG, HSD11B1, HSD17B7, HSP90AA1, HSP90AB1, HSPA8, HSPG2, HTR5A, HUNK, ICE1, IFNA1, IFNA10, IFNA5, IFNG, IFT74, IFT88, IGFBP5, IL15, IL1A, IL1RN, IL20RB, IL4, IL6R, IL7, IL7R, IMPA2, INAVA, ING2, INPPL1, INTS1, INTU, IQSEC2, IRS2, ITGB2, ITPKC, IVL, IZUMO1, JAK2, JPH1, JUN, JUP, KAT2A, KAT2B, KCNB2, KCNJ1, KCNK10, KIF5A, KIFBP, KIT, KMT5A, KNG1, KNTC1, KRT14, KRT5, KRTAP6-3, LACRT, LIME1, LIPA, LIPF, LMX1A, LOC102723407, LRFN4, LRTM1, LSM14A, MAFB, MAGEC2, MAK, MAP2K2, MAP2K5, MAP3K1, MAP3K7, MAP6, MAPKAPK2, MAPKAPK3, MCL1, MDFIC, MDM2, MECP2, MED1, MED17, MEN1, MESP1, MGRN1, MMP12, MMP20, MMP8, MRNIP, MRPS18C, MSTN, MT-CO2, MT-ND2, MTPAP, MVK, MYO1G, MYO9B, N4BP1, NAE1, NAT8, NCAPD2, NDEL1, NDNF, NDUFB4, NEFL, NEK2, NFASC, NFKB1, NFKBIZ, NHERF1, NHLRC1, NOCT, NOG, NOL3, NOP53, NOTCH2, NPEPPS, NPM1, NPPA, NPR1, NPR2, NPY1R, NSMCE1, NUF2, NUP93, NUPR1, OGT, OPHN1, OPRPN, OR10H2, OR10H3, OR10V1, OR13D1, OR2A42, OR2AK2, OR4Q2, OR4S2, OR51T1, OR6T1, OR6X1, OSBP, OSM, OXSR1, P2RY6, PAFAH1B2, PAK1, PAK2, PALB2, PAWR, PAX2, PCDHGC3, PCID2, PCSK1, PCSK9, PDCD2, PDE2A, PDGFC, PDHB, PDK4, PDPK1, PDXP, PENK, PHAX, PHF12, PHIP, PIAS2, PIF1, PIGZ, PIK3R2, PINK1, PKN1, PLA2G10, PLA2G2F, PLA2G6, PLAA, PLCB1, PLEKHM1, PLOD3, PLXNA3, PMM1, POLL, POLR2E, POR, PPARD, PPFIA3, PPP1R11, PPP1R3E, PPP2CA, PRDM1, PRDM16, PRKCE, PRKD1, PRKD2, PRKN, PRKRIP1, PROC, PSMC2, PSMF1, PTEN, PTGDR, PTGER4, PTH, PTK2B, PTPN11, PUDP, PYCR1, RAB12, RALB, RARA, RARG, RASA2, RBBP8, RBM22, RBM39, RBMY1E, RCC2, RCSD1, RDX, RECQL5, RET, RFX2, RHCG, RHOA, RHOG, RIF1, RND3, RNF138, RNF20, RNF225, RNF8, ROBO1, RPL14, RPS15A, RPS17, RPS25, RPS6KB1, RTKN, RYR3, S100B, S1PR2, SASH1, SCG2, SCN2B, SCUBE3, SDCBP2, SDHAF2, SDK1, SELENOK, SELENOS, SEMA4A, SEMG1, SERPING1, SETD2, SETDB1, SETMAR, SETX, SFRP1, SH3BP4, SHH, SHMT1, SHTN1, SIN3A, SIRT1, SKA1, SLAIN2, SLC10A5, SLC12A2, SLC17A8, SLC2A1, SLC35D1, SLC44A4, SLC44A5, SLC4A2, SLC51A, SLC6A8, SLC8B1, SLC9A1, SLIT1, SLITRK5, SLX1A, SMC3, SMURF2, SNX10, SNX30, SOD1, SOD2, SOSTDC1, SOX9, SPATA46, SPCS2, SPDL1, SPRY4, SPTA1, SPTAN1, SPTSSA, SRC, STARD13, STK4, SWAP70, SYK, SYN1, SYN2, SYNDIG1, SYNE1, TARBP2, TBC1D7, TBK1, TCTA, TEK, TESK1, TEX2, TGFB2, THADA, THPO, TLL2, TLR9, TMEM231, TMTC3, TNF, TNFAIP3, TNFRSF12A, TNFSF9, TNN, TNNT1, TNNT3, TOLLIP, TOR1B, TREM2, TREML4, TRIM56, TRIM73, TSPOAP1, TUBAL3, TWF1, TWIST1, TYROBP, UBA52, UBA7, UBE2T, UFL1, URI1, USB1, USP30, USP51, VAMP2, VAPB, VPS18, VPS4A, VSIG10, WAS, WDPCP, WDR72, WDR77, WFIKKN1, WHRN, WNT3A, WNT5A, XCL2, XRCC1, XRCC3, XRCC5, XRN2, YTHDF2, YWHAG, ZBTB7A, ZNF217, ZNF281, ZNF540, ZNF675, ZP3

Column: mmc5.xlsx-h_all_v2022_1_Hs_symbols-Unnamed_321
Genes (605): ABCA3, ABCB1, ABHD3, ACACB, ACD, ACKR3, ACP5, ACTL6B, ACTL9, ACTN3, ADA2, ADAMTS2, ADNP, ADNP2, ADRB2, AGER, AGO1, AIF1, AIMP2, AIP, AK4, AKAP6, AKT1, ALG9, ANAPC11, ANG, ANGPT2, ANKRD1, ANO1, APP, ARF6, ARID5B, ARL2, ARRDC4, ATP1B1, ATP2B3, ATP5F1D, ATP6V1E2, AURKB, BAD, BAG4, BAG5, BBS4, BCL2, BCL3, BDH2, BDKRB2, BICD1, BID, BLOC1S5, BMPR1B, BPTF, C3, C8A, C9, CA13, CA2, CACNA1G, CACNB4, CALM3, CALR, CAPZA1, CARMIL1, CARTPT, CASP3, CASQ2, CATSPER3, CAV3, CCDC22, CCL5, CCN1, CCNB1, CCNC, CCR2, CD19, CD247, CD36, CD3G, CD81, CDC14B, CDHR3, CEP97, CFAP53, CFLAR, CHCHD10, CHMP4A, CHMP5, CHRNA6, CITED4, CLASP2, CLEC2B, CLEC7A, CLIC4, CLN8, CNEP1R1, CNOT6L, COLGALT1, COPS4, CORO1B, COX7A2L, CPEB3, CT45A1, CTTN, CUBN, CUEDC2, CYFIP2, CYP26B1, CYP27B1, CYP4F2, CYP7B1, DAG1, DBNDD2, DCDC2, DERL2, DHFR, DHRS7C, DHX40, DHX9, DISC1, DLGAP5, DMD, DOCK8, DPH5, DRD2, DRG1, DSCAML1, DUOX2, DYNLT1, E2F4, ECT2, EDNRB, EIF2AK3, EIF2AK4, EIF2S1, EIF4A3, EIF4E, EIF4EBP2, EIF4G1, ELANE, ELF1, ELOVL1, EMD, ENPP1, EPHA1, EPHA3, EPHA4, EPHA5, EPHA7, EPHB2, ERRFI1, ESRRG, ETF1, EVC, EXO1, EYA1, EYA3, EZH2, F2, FAP, FBLN1, FBXL5, FBXO2, FBXO6, FBXW7, FBXW8, FBXW9, FFAR1, FGF20, FGF21, FGF4, FGFR1, FLRT1, FNBP1L, FNDC4, FOS, FOXG1, FOXJ2, FOXO1, FUZ, FZD5, FZD6, GABRB2, GABRG2, GALNS, GALR1, GAPDH, GCDH, GCHFR, GDNF, GH2, GHSR, GIT1, GJB2, GLA, GLI1, GLP2R, GLRA3, GLUD2, GNAQ, GNAT1, GNG2, GOLGA7B, GPC5, GPC6, GPHRB, GPI, GPR160, GPR183, GPR37, GPR55, GPSM2, GRID2, GRIN1, GRM5, GSTA2, GUSB, GZMA, H2BC9, H3C10, H4C3, H4C4, HCLS1, HCN3, HDHD2, HIPK1, HLA-G, HMGB1, HMGCR, HMGN1, HOXA10, HS3ST4, HSD11B2, HSF4, HSP90AA1, HSPA2, HTR1B, HTR6, HTT, HYAL1, IARS1, IFNA13, IFNA2, IFNA6, IFNGR2, IGF1, IL10, IL1B, IL2, IL21, IL26, IL2RB, IL4R, IL7R, IL9, INO80D, INPP1, INSIG2, INSRR, IRF2BPL, IRF3, ITCH, ITGB3, ITPKC, ITPRID1, JUN, JUP, KATNAL2, KCNA1, KCNH6, KCNIP3, KCNJ2, KIF11, KIF14, KIF2B, KIF5B, KLF15, KLHL22, KLRC4, KMT5A, KRT1, KRT15, KRT6A, KRTAP19-2, LAMA5, LCP1, LEF1, LIMD1, LIPC, LMOD1, LPIN1, LRBA, LRP8, LRRN1, LSM11, LTBP1, LVRN, MAD1L1, MAP1B, MAP2K1, MAP2K6, MAP3K12, MAP3K3, MAPK1, MAPKAPK2, MAPT, MAU2, MBTPS1, MCUR1, MECP2, MED27, MEF2D, MEIOC, MET, METTL1, METTL22, MIB1, MKNK1, MMD2, MMP2, MMP21, MMP9, MNDA, MPV17, MTA1, MUSK, MYBL2, MYH3, MYLIP, NAB2, NAIP, NBL1, NCKAP1L, NCKAP5L, NDUFB5, NEDD9, NEIL3, NEK3, NF1, NFATC4, NFS1, NLE1, NMUR1, NNMT, NOTCH3, NPR3, NPVF, NR1D1, NRCAM, NSD2, NTN1, NTSR1, NUP153, OPN1MW, OR10H1, OR2A4, OR2F1, OR2L3, OR2T29, OR4C6, OR4K13, OR51A4, OR6M1, OR6X1, OXCT1, P2RY1, PAFAH1B1, PAFAH1B3, PAK2, PAM16, PARD3, PATL1, PAX2, PAX3, PAX5, PBRM1, PCDH7, PCLAF, PDGFA, PDK1, PES1, PFKL, PGLYRP1, PICALM, PIK3CG, PINX1, PIP4K2C, PKD1, PLCB1, PLD6, PLEK2, PLEKHA4, PLEKHF1, PLEKHG5, PLEKHG6, PLPPR4, PLXND1, PMM2, POLB, POLR1H, POLR2F, PPARG, PPIA, PPID, PPP1R16B, PRDX2, PRDX6, PRIM2, PRKCH, PRKCQ, PRKCZ, PRKD1, PRKRA, PRMT1, PRODH, PROM1, PROX1, PRSS55, PSG9, PSMB11, PSMC3, PTAFR, PTCD1, PTGDS, PTPN22, PTPRJ, PZP, RAB11B, RAB11FIP1, RAB17, RAB3D, RAF1, RAG1, RAN, RAPH1, RASGRF1, RBL1, RBM17, RBMY1J, RCC2, RECQL4, RFNG, RFX4, RFX6, RGS2, RHOA, RHOB, RHOG, RMC1, RNF148, RNF167, RNFT2, RNGTT, ROBO2, ROCK1, RP9, RPL5, RPS25, RPS27, RPS3A, RRAS2, RTN4R, RTRAF, RUVBL1, S100A10, SAMSN1, SARM1, SBK1, SCARF1, SCIN, SCN1A, SCN3A, SCT, SDC4, SEC16B, SELENOK, SERINC5, SETD3, SF3B3, SFPQ, SFRP1, SFRP2, SFTPD, SH3BP1, SH3KBP1, SHH, SHMT2, SHPK, SIAH1, SLA2, SLC12A3, SLC24A3, SLC25A11, SLC25A30, SLC2A4, SLC39A1, SLC39A14, SLC5A1, SLC6A9, SLC7A5, SLF2, SLIT2, SMARCC2, SMG8, SMOC1, SMURF2, SNAI2, SNTB1, SNX17, SNX9, SOD2, SOX10, SOX7, SOX8, SPAST, SPEF1, SPHK2, SPTAN1, SPTB, SRC, SRF, SRI, SRL, ST8SIA3, STAT5B, STEAP3, STK11, STK32B, STOM, STOML1, STOML2, SUN1, SYK, SYP, SYT7, TAF1, TAFA3, TASOR, TBC1D30, TBX21, TCTN1, TEAD2, TESC, TESK1, TEX14, TF, TGFB3, THOC7, THRA, TLR9, TMBIM6, TMCO1, TMED4, TMEM108, TMEM131L, TMEM179B, TMEM216, TMEM70, TMPRSS2, TNFRSF14, TNIP2, TNNT2, TNPO2, TOMM20, TOMM7, TOR1A, TPM1, TRAF3, TRAF7, TRPA1, TRPV2, TSPAN8, TTC21B, TTLL12, TTLL3, UBE2E2, UBE2K, UBR2, UPF1, USP36, USP8, VAMP3, VAPA, VEGFD, VPS35, VPS4A, VPS72, WASF1, WFIKKN2, WHAMM, WHRN, WIPI2, WLS, WNK1, WNT16, WNT3A, XAB2, XIRP1, YBX1, YWHAE, YWHAH, YWHAQ, ZBTB16, ZBTB17, ZNF318, ZNF585A

Column: mmc5.xlsx-h_all_v2022_1_Hs_symbols-Unnamed_322
Genes (601): ABCA1, ABCB4, ABCG2, ABL1, ACAP2, ACTA2, ACTL9, ADAM17, ADAMTS1, ADGRL2, ADNP, AICDA, AKAP6, AKR1C3, AKT1, AKT2, ALCAM, ALK, ALOX12B, AMIGO1, ANGPT2, ANKRD17, ANO6, ANXA1, ANXA7, APBA1, APOA2, APOB, APOBEC3C, APP, APPL2, AQP1, ARHGAP28, ARHGEF1, ARL2, ARL3, ASB7, ATF4, ATP1B2, ATP2B4, ATP6V0E1, ATP6V1H, ATP7A, ATP9B, AVPR1B, BAG3, BCAS3, BCL2L14, BIRC5, BMF, BMP4, BSCL2, BTC, C1R, C2CD5, C4A, C8B, CABP1, CACNA1A, CAMSAP3, CAPZA2, CASK, CASP4, CASP9, CASQ1, CASR, CAST, CATSPERQ, CBX7, CCDC181, CCL11, CCL5, CCL7, CCN3, CCNH, CD164, CD19, CD22, CD248, CDC14A, CDC25A, CDC27, CDC73, CDCA5, CDH23, CDHR2, CELA1, CENPT, CENPX, CGNL1, CHAC1, CHMP1A, CHMP2A, CHMP6, CHP2, CHRNA6, CKS1B, CLEC2D, CLSPN, CNGB3, CNTNAP2, CPNE5, CREB1, CREB3L1, CRTC3, CSF1, CTTNBP2NL, CUL7, CXCL12, DAP, DCDC2, DDN, DDR2, DDX10, DDX3Y, DEFB131A, DENND1A, DEUP1, DGUOK, DHRS7C, DHX58, DHX9, DICER1, DLGAP3, DMPK, DMTN, DNAJC28, DNAL1, DOCK9, DTNBP1, DUSP11, E2F5, ECE1, ECM1, EDEM2, EDF1, EFNA1, EIF4EBP1, EIF4G1, ELANE, ELF2, EPB41L3, EPB41L5, EPHA4, EPHA5, EPHA7, EPHA8, EPHB2, EPHB3, EPO, ERBIN, ERCC6, ETS1, EVI2A, EZH2, F2, F2R, F2RL3, FABP4, FAR1, FARSA, FASTKD2, FBN1, FBXL20, FBXL4, FBXL6, FBXO5, FGF22, FGF8, FGFR2, FMR1, FNIP1, FOSB, FOXH1, FOXP1, FZD5, GABRG3, GAS6, GATA4, GATA6, GBA1, GCK, GGNBP2, GGTA1, GHR, GJA1, GK5, GLB1, GLCE, GNAT2, GNG5, GNL3, GPC3, GPC4, GPHRB, GPLD1, GPR32, GPR82, GREM1, GRIK1, GRIK2, GRIK5, GSK3A, GSKIP, GSTA3, GSX1, GTPBP1, GYG1, GZMB, H2AC25, H2BC7, H3C2, H4C8, H4C9, HADHB, HDAC7, HDAC8, HES1, HES5, HFE, HGF, HHEX, HLX, HMGA2, HMGB1, HMGB2, HMGCR, HMOX1, HOXA11, HOXA9, HS3ST3B1, HSD17B1, HTR2A, HTR7, IAPP, IBTK, IFFO1, IFNA14, IFNA4, IFNA7, IFNK, IFT54, IGF1, IGFBP3, IL12A, IL1RN, IL27RA, IL2RA, IL2RG, IL3, IL5RA, IL9, INPP5K, INS, IRF7, ITGB1, ITGB4, ITPKB, JPH4, KARS1, KCNC2, KCNIP2, KCNJ3, KCNK17, KCNK4, KCNMB1, KCTD20, KDM4C, KIF20B, KIF5C, KIFC1, KLF10, KLHL18, KRT16, KRT6B, KRTAP19-3, KSR1, LAMB1, LAMTOR1, LAMTOR2, LARS1, LATS1, LCK, LEFTY2, LGALS12, LHX2, LIMD1, LIMK2, LIN7B, LIPE, LMTK2, LPAR2, LPIN1, LPIN3, LPL, LRRC19, LRRTM4, LTBP2, LY6G6F, MAD1L1, MADCAM1, MAP2, MAP2K2, MAP2K3, MAP2K7, MAP3K4, MAP3K5, MAP3K7, MAPK1, MAPK3, MARK1, MED1, MED23, MED7, MEF2A, MEN1, MFN2, MFSD8, MID1, MIDN, MINAR1, MKLN1, MLST8, MMP10, MMP23B, MMP9, MMS19, MOB1A, MOG, MRGBP, MRPL2, MS4A1, MSL1, MTLN, MTMR1, MTOR, MYC, MYD88, MYH4, MYO10, MYO15A, NAPRT, NCAM1, NCAPG2, NCBP2L, NCKAP1L, NDUFAF5, NDUFB6, NEDD9, NEK2, NELFA, NEO1, NFATC2, NGF, NHERF2, NHLRC3, NKX3-1, NLRP1, NLRP2B, NLRP7, NME8, NMUR2, NOL3, NOLC1, NOTCH4, NPY1R, NQO1, NR2F2, NR4A2, NR4A3, NSD1, NUDT11, NUP58, NUP62, OR10G3, OR10G4, OR2M2, OR4K17, OR51A2, OR5D14, OR6M1, OR8B2, OR9A2, OSBPL2, OXT, P2RY6, PAK1, PAK3, PANX2, PAPSS2, PARP9, PAX6, PCBP4, PCDH8, PCK1, PCOLCE2, PDCL3, PDGFA, PDGFB, PDK1, PDK2, PDPK1, PF4, PFKM, PHOX2B, PIEZO1, PIK3R4, PIK3R5, PINK1, PKP1, PLAC8, PLEK, PLEKHG1, PNP, PNPLA3, POGZ, POLR2I, POLR2L, PPIAL4A, PPIG, PPP2R2D, PRKCD, PRKCQ, PRKD2, PRLH, PSMC4, PSMD6, PSME3, PTGES, PTH1R, PTK7, PTPRS, PUM2, QKI, RAB11B, RAB22A, RAB39A, RAD52, RAF1, RAG2, RANBP3L, RARA, RASGRF2, RBL2, RBMY1J, RCC2, REEP3, RELB, RELN, RESF1, RFTN1, RFX3, RFX5, RHOA, RHOC, RIC8A, RIPK2, RIT2, RNASEH2B, RNF112, ROCK2, RORA, RP1L1, RPL35A, RPL6, RPS13, RPS28, RPS3, RRAGC, RRAS2, RTF2, RYR1, SAC3D1, SBF2, SBNO2, SCARA5, SCN1B, SCN4A, SCNM1, SCTR, SCX, SEC11C, SEC22B, SEMA3D, SEMG1, SERPINE1, SETD2, SETDB2, SF3B1, SFRP1, SFRP2, SGPP1, SHH, SHROOM2, SIAH1, SIAH2, SIRT6, SLC12A4, SLC12A9, SLC16A13, SLC1A2, SLC24A2, SLC25A51, SLC2A8, SLC37A4, SLC38A1, SLC4A10, SLC5A2, SLC6A11, SLC6A18, SLC9A1, SLC9C1, SLIT3, SMARCD1, SMOC2, SNAI1, SNCB, SNTB2, SNX3, SOX13, SOX2, SP1, SPATA46, SPC25, SPG7, SPPL2B, SPTB, SPTBN1, SRCIN1, STAT3, STAU2, STC1, STK10, STOX1, STX2, STYK1, SUSD2, SV2A, SVIL, SYCP3, SYPL1, SYT15, TCTN1, TECTA, TFAP4, TFE3, TFPI, TFRC, TGFBR1, THG1L, THY1, TIAM1, TIMM21, TLR9, TMEM38B, TNNT3, TPH1, TREM2, TRIM21, TRIM27, TRIM74, TSC1, TSPO2, TTI1, TTLL1, TUBB, TUBGCP4, TUSC3, TUT7, TWIST1, TWNK, UBXN4, UHRF1, ULBP3, UPF2, UQCRHL, USP17L2, USP8, VAPB, VCP, VCPIP1, VEGFA, VPS53, WBP2NL, WDR36, WDR62, WIF1, WIPI2, WLS, WNK4, WNT10A, WNT4, WTAP, WWTR1, YPEL5, ZC3HC1, ZIC1, ZNF207, ZNF473, ZNF626, ZP3

Column: mmc5.xlsx-h_all_v2022_1_Hs_symbols-Unnamed_323
Genes (595): ABCD1, ABCD2, ABCG5, ABL2, ACTB, ACVR1, ACVRL1, ADAMTS12, ADAT2, ADCY6, ADGRB3, ADGRL3, ADGRV1, AGER, AGXT2, AIF1, AKAP5, AKAP6, ALAD, ALOX15, AMN, ANGPT2, ANXA11, APOB, APOE, ARF1, ARHGAP44, ARHGEF2, ARHGEF5, ARNT, ARRB2, ASAH2B, ASPM, ATAD5, ATF4, ATL2, ATP1A1, ATP2A3, ATP6V0D1, ATP6V1B1, ATP6V1B2, ATP8A2, ATXN3, B3GNT6, BAG4, BBS9, BCL2, BCL2L12, BCOR, BCR, BECN1, BICRAL, BLK, BLM, BMP2, BMP7, BORCS8-MEF2B, BPTF, BTG2, BUB1, C1S, C2orf69, C3AR1, C4B, C4BPB, C8G, CAAP1, CACNA2D1, CADPS, CALHM5, CALY, CARD10, CASP5, CASQ2, CC2D1A, CC2D2A, CCDC154, CCDC47, CCL19, CCL2, CCL3, CCN1, CCND2, CCNH, CCNJL, CCNY, CD22, CD4, CD40, CD68, CD81, CDC42, CDC50A, CDC6, CDH23, CDK1, CDK10, CFH, CFHR5, CHMP6, CHRFAM7A, CLEC2L, CLN8, CLXN, CPA4, CPLX4, CSF2, CTC1, CTDNEP1, CTDP1, CTSA, CUX2, CX3CL1, CYTL1, DACH1, DAPK1, DDIT3, DDX10, DDX11, DDX18, DENND1A, DHCR7, DHDDS, DLG1, DLG5, DNAI1, DNAJC10, DPP7, DST, DUSP22, ECM1, EDA, EEF1A1, EFCAB9, EFNA3, EIF2AK2, EIF2AK4, EIF4EBP2, ELANE, ELF2, ELF3, EMP2, ENSA, ENTPD4, EPHA1, EPHA7, EPHA8, EPHB1, EPHB4, EPO, EPOR, EPS15, ERBIN, ERCC6L2, ERG, ESR1, ETS2, EXOC6, EZH2, F11R, F2, F2R, FADD, FAF2, FBN2, FBXL5, FBXL7, FBXO4, FBXW11, FCHO1, FER, FER1L5, FGA, FGF10, FGF19, FGF21, FGG, FLII, FLNA, FMNL2, FN1, FOLH1, FOSL1, FOSL2, FOXA2, FOXD3, FTO, FUT3, FXN, FYN, FZD5, GABRP, GADD45B, GAR1, GATA1, GATA6, GCG, GCKR, GDF15, GDNF, GGT7, GHRH, GHRHR, GHRL, GJB5, GLI2, GMFG, GNGT1, GOPC, GPER1, GPR52, GPR68, GPS2, GRB2, GRIK3, GRIN1, GSK3A, GSTA4, H2AC14, H3C3, H3C7, H4C2, HACD2, HAP1, HASPIN, HCAR1, HCK, HCLS1, HEG1, HIF1A, HIGD2A, HILPDA, HIPK2, HK1, HMGB1, HMOX1, HMX1, HOOK2, HOXA10, HOXA13, HOXA5, HPGDS, HS3ST3A1, HSD17B3, HSP90AB1, HSPA8, HSPA9, HTR1A, HTR2B, IFNA16, IFNA5, IFNA8, IFT172, IFT25, IL12B, IL13, IL21, IL3RA, IL4, IL6, IL9R, INPP4A, IQANK1, ITCH, ITGB3, ITGB5, JAG2, JMJD8, KANK2, KCNE1, KCNIP1, KCNIP3, KCNJ4, KCNK17, KCNQ1, KGD4, KIF20B, KIF25, KIF26A, KIF2A, KIF4B, KIRREL3, KLF5, KLHL3, KLK4, KMT2A, KNG1, KRT7, KRTAP19-4, LAMB2, LAMTOR1, LDHB, LEF1, LGALS3, LHX4, LIMS1, LMF2, LPL, LRP1, LRP4, LRP8, LRRC41, LRSAM1, LTBP3, LTN1, MAP2K1, MAP2K3, MAP2K5, MAP3K5, MAP4, MAP7D3, MAPK3, MAPK8IP2, MARK3, MAVS, MCCC1, MCOLN3, MEIOC, MEPCE, METTL21C, MGAT2, MICOS10, MIOS, MKKS, MKNK1, MMD, MMP11, MMP24, MRPL4, MS4A1, MSTN, MT4, MTMR1, MTMR4, MYH6, MYRIP, N4BP3, NCAPG2, NCF1, NCK1, NCK2, NCKAP5L, NCOR1, NDN, NDUFA13, NDUFB7, NEDD4, NEGR1, NELFE, NEUROG1, NF1, NFE2L3, NHERF1, NHERF2, NHLH2, NIPAL4, NIT2, NKD1, NKX3-1, NLRX1, NMT1, NOVA2, NR2E1, NR4A1, NRAS, NRP1, NSFL1C, NT5E, NTNG1, NUDT15, NUDT9, NXT2, OAZ1, OCA2, OR10G4, OR10G7, OR10H2, OR2T33, OR4N5, OR5L1, OR7E24, OTULIN, OXTR, PADI6, PAK1, PAPSS1, PAX2, PAX5, PBK, PBX1, PCDH9, PCK1, PCK2, PCSK4, PDE1B, PDE8A, PDGFA, PDGFB, PDGFRA, PDK2, PDK3, PDXP, PEG10, PF4V1, PFKP, PGAP1, PGAP4, PHF10, PHF21A, PIAS4, PICALM, PLEKHA1, PLPP5, PNP, PNPLA4, POLR2D, POLR2J, POM121L2, PORCN, PPFIA1, PPIAL4C, PPIB, PPP3CA, PRKAA1, PRKCE, PRKCG, PRKCZ, PRKG2, PRR5L, PRSS56, PSEN1, PSMA1, PSMB9, PSMC3, PSMC5, PSPH, PTH2, PTK2, PTPA, PTPN22, PTX3, PYCR1, QTRT2, RAB11FIP5, RAB40C, RABGAP1, RAD51D, RAG1, RANGRF, RAPSN, RBX1, RCC1, RCOR1, RD3, RFLNB, RFPL1, RFX4, RFXAP, RGL4, RGPD3, RGS1, RHBG, RHOA, RHOB, RMND5B, RNF14, RNF6, ROM1, RPGRIP1L, RPL37, RPL7, RPS26, RRAS, RRM2B, RYR2, SAP30, SARS1, SCAPER, SCARF1, SCN2A, SCN4B, SEMA7A, SEPTIN4, SERP1, SERPINA2, SERPINB1, SERPINF2, SETD5, SFRP1, SFRP2, SHC1, SIRT1, SIRT2, SKA3, SLC10A7, SLC12A5, SLC13A1, SLC16A3, SLC17A8, SLC25A44, SLC2A4, SLC35F6, SLC36A1, SLC39A11, SLC39A6, SLC44A4, SLC5A6, SLC6A12, SLC6A6, SLC7A7, SLC9A1, SLITRK3, SMARCA2, SMARCD2, SMPD3, SNCA, SOX3, SP3, SPART, SPATA46, SPDL1, SPG11, SPTBN1, SPTBN2, SRPRB, SRPX2, ST6GALNAC3, STAT1, STAU1, STIM1, STK16, STMN1, STOX1, STRA6, STRADB, STX17, SUDS3, SYK, SYT1, TACR1, TAFA5, TBC1D10C, TBC1D24, TBK1, TBL1XR1, TBX2, TECR, TERT, TESPA1, TFB2M, TFRC, TGFB1, TGFBR1, TGS1, THOC2, TIMP1, TINAGL1, TJP1, TJP2, TLR2, TLR3, TMEM98, TMSB4X, TNFSF4, TNIP3, TOMM70, TPM1, TRIB2, TRNP1, TRPM4, TSLIG1, TSLIG3A, TTLL2, TTN, TTYH1, TUT4, UBE2D2, UBE2I, UBXN7, USP27X, UXS1, VAMP3, VAPA, VASH1, VEGFB, VHL, VPS41, WFDC1, WNK3, WNT1, ZHX2, ZIC3, ZMYND10, ZNF350, ZNF521

Column: mmc5.xlsx-h_all_v2022_1_Hs_symbols-Unnamed_324
Genes (594): A2M, AACS, ABCA3, ABCG8, ACOD1, ACTB, ACTG1, ADAM17, ADAMTSL2, ADIPOQ, ADIPOR1, ADRA1D, ADRA2B, AEBP1, AFG2A, AGO3, AGRN, AHDC1, AKT1, AKT2, ALDH1A1, ALDH3B2, ALOX15B, ANAPC2, ANGPT2, ANXA13, ANXA3, ANXA6, APAF1, APOE, AQR, ARFIP2, ARHGAP18, ARHGAP31, ARHGEF19, ARHGEF5, ARL6IP1, ARMC8, ATAD5, ATF3, ATM, ATP1A4, ATP1B2, ATP23, ATP2B1, ATP4A, ATP5F1B, ATP5PF, ATP6V0A2, ATP6V0D2, ATP6V1B2, ATP6V1D, ATXN7, B2M, BAIAP2L1, BCAS3, BCL2, BCL3, BNC2, BOD1L1, BRD4, BRIP1, BRK1, BUB1B, C12orf43, C15orf62, C2, CABLES1, CACNB1, CACNB4, CACYBP, CADM3, CALM1, CAPZB, CARD11, CARD18, CASP6, CASP8, CASR, CBL, CCL21, CCND1, CCND3, CCNI2, CD22, CD28, CD36, CD40LG, CD44, CDC20, CDC42BPG, CDC50A, CDIP1, CDK13, CDKN2D, CDT1, CFHR1, CFLAR, CHMP1B, CHMP2A, CHRFAM7A, CHRNA9, CHTF8, CLEC3A, CLEC6A, CLN8, CLTRN, COMP, COPS4, COQ10A, CPEB4, CSTA, CX3CL1, CXCL12, CXCL16, CXCR4, CYP4F12, CYP4F3, CYTH3, DAPK3, DDIT4, DDX11, DDX39B, DEFB114, DEPDC5, DERA, DHCR24, DHH, DIS3, DNA2, DNAAF4, DNAJB1, DNAJC15, DOCK3, DPP7, DYNC2H1, DYNLT4, EDA, EDEM3, EDN1, EEF1D, EFNA4, EIF4G1, ELANE, ELAVL1, ELF3, EPG5, EPHA2, EPHA3, EPHA8, EPHB1, EPHB2, EPHB6, EPRS1, EPS8, EPS8L1, ERBB2, ETFA, ETV1, EXOC1, F2, F2R, F2RL1, F2RL3, FAAP20, FANCB, FBXO5, FBXW8, FCGR1A, FES, FEZ1, FEZ2, FGB, FGF1, FGF22, FGF9, FGFR1, FLOT2, FNTB, FOXA1, FOXA2, FOXB1, FOXL2, FOXO3, FRMD4B, FSCN1, FUT5, FUZ, FZR1, GABRR1, GAPDH, GATA2, GATA3, GBP1, GCG, GDI1, GFAP, GGT5, GGTLC2, GHSR, GIGYF2, GLDC, GLIS2, GNGT2, GNPAT, GOLPH3, GPR31, GRIK4, GRIN2A, GRINA, GSK3A, GSTM1, GTPBP4, GUCA1A, H2AC18, H2AC4, H2AC6, H2BC3, H4C5, HAND1, HAPLN4, HAVCR2, HCN1, HDAC8, HEG1, HIRA, HK2, HLA-B, HLA-F, HNRNPA2B1, HNRNPA3, HOMER2, HOXA11, HOXD13, HS3ST2, HSD17B2, HSPG2, HTR1B, HTR2C, ID1, IFNA10, IFNA17, IFNA6, IFT172, IHH, IKZF3, IL10, IL12RB1, IL13RA1, IL22RA2, IL23A, IL4I1, IL4R, IL6, IL6R, INPP4B, INPP5D, INPPL1, INS, INTU, ITGB5, ITGB6, ITM2B, JAK1, KCNIP2, KCNJ5, KIF12, KIF22, KIF6, KIT, KLHL25, KLHL3, KLK5, KPNB1, KRT17, KRT19, KRT23, KRT8, KRTAP19-5, LAMB3, LATS1, LDLR, LIG1, LILRA5, LIMS1, LOC102724971, LRP4, LRP8, LRRC8C, LRRK1, LTN1, LYPD8, MAP2K2, MAP2K5, MAP6, MAP6D1, MAPK1, MAPK11, MAPK8IP3, MARK4, MAX, MEF2C, MET, MEX3D, MFN2, MGRN1, MID1, MID1IP1, MLH1, MLLT1, MMP12, MMP25, MOV10L1, MRPS22, MRTFA, MSH2, MSMP, MST1R, MTDH, MYH7, NALCN, NARS2, NAV3, NCALD, NCAPG2, NCDN, NCKAP1L, NDUFA13, NDUFB8, NF1, NF2, NGEF, NKD2, NKX3-1, NLE1, NLGN1, NLK, NME7, NMT2, NODAL, NOLC1, NOS1, NOS1AP, NPTN, NR1H4, NRCAM, NSMCE2, NTNG1, NTRK1, NTSR1, NUMA1, NUP188, NUPR1, OAZ2, OCRL, OR10G7, OR10H1, OR11G2, OR2AP1, OR2M7, OR2T2, OR51E2, OR5D18, OR6B1, OR7C2, OSER1, OXGR1, P2RX1, P2RX6, P2RY12, P3H1, PA2G4, PABPC1, PAFAH1B1, PAGR1, PALB2, PALM, PAWR, PBX1, PBX2, PCK2, PCSK1, PDE4DIP, PDGFB, PDGFRA, PDGFRB, PDK3, PDK4, PDLIM1, PEAR1, PELO, PERP, PGF, PHACTR4, PIAS2, PICALM, PID1, PIK3R1, PIK3R4, PIK3R5, PINK1, PLA2G4C, PLK1, PLPP6, PLS1, PLXDC1, PNPT1, POLM, POLR2G, POLR2K, PPBP, PPP1R3E, PPP2R5A, PPP3CB, PPP6R3, PRDX2, PRDX6, PRKCZ, PRKG2, PRKX, PROX1, PRPF38A, PRR7, PRTN3, PSD3, PSEN1, PSMB10, PSMC6, PTBP1, PTDSS2, PTGES, PTH, PTK2, PTPN6, PYCARD, QRICH2, RAB11B, RAB17, RAB23, RAB36, RAF1, RARA, RASSF2, RB1, RBM38, RCBTB1, REC8, RERE, RGS2, RING1, RLF, RNF10, RNF7, ROBO1, RP1, RPL10A, RPL7A, RPN2, RPS19, RREB1, SAMSN1, SASH1, SASH3, SCAMP5, SCN1A, SCN2B, SCN5A, SCOC, SDF4, SEMA5A, SEPTIN6, SERINC5, SERPINF1, SGCE, SGPP1, SGSM3, SH3GL2, SHANK3, SHH, SHROOM4, SIAH2, SIRT5, SKA1, SLC10A4, SLC14A2, SLC15A1, SLC19A1, SLC25A21, SLC30A10, SLC34A1, SLC38A2, SLC3A2, SLC41A1, SLC66A2, SLC6A13, SLC6A17, SLC6A8, SLC9C1, SLIT1, SLITRK3, SMARCD3, SMC6, SMO, SMR3A, SMYD3, SNCA, SNCG, SNW1, SOS1, SOX17, SOX9, SPATA24, SPHK1, SPINT4, SPOPL, SPRED1, SPRY4, SPSB4, SPTBN2, SPTBN4, SRC, SRGAP2, SRSF12, SRSF2, ST6GALNAC3, STAT2, STIM2, STK11, STMN3, STT3B, STX17, SULF2, SUMO1, SV2A, SWI5, SYT10, SYT4, SYT7, SZT2, TBC1D10A, TBX1, TEX15, TGFB2, TGFBR2, THADA, THOC5, TIMP2, TKTL1, TLR3, TLR4, TMBIM6, TMEM176B, TMPRSS2, TNNT1, TPR, TRIM63, TRPA1, TRPC1, TRPC7, TRPM4, TRPM7, TSC1, TSNARE1, TXK, UBAP1L, UBE2N, UBE2W, UBR2, UBXN11, UEVLD, ULBP2, UQCC5, USP10, USP17L2, USP29, VAV3, VEGFC, VGLL4, VWA2, WAC, WASHC2C, WBP2, WDR82, WIPI1, WNK2, WNT10A, ZC3H11A, ZC3H12A, ZEB1, ZFP41, ZFPM2, ZNF25, ZNF451, ZNF536

Column: mmc5.xlsx-h_all_v2022_1_Hs_symbols-Unnamed_325
Genes (596): ABCA2, ACAA1, ACO2, ACOX1, ACSL3, ACTL6B, ACTN3, ACVR1, ADGRB1, AGER, AGO1, AGO2, AGO4, AHCY, AICDA, AIFM1, AJUBA, AK3, AKAP8L, AKT2, ALAD, ALPI, ALX4, ANAPC1, ANAPC4, ANGPTL3, ANK3, ANKIB1, ANKRD26, AOC1, APBA1, APBA2, APOBEC4, APPL1, ARHGAP24, ARHGEF12, ARHGEF7, ARL3, ARRDC1, ARSA, ATF4, ATG101, ATOH7, ATP13A1, ATP1A3, ATP2B2, ATP2B4, ATP4B, ATP6V0C, ATP6V1A, BAK1, BBS12, BCL6, BECN1, BEST2, BHLHE22, BIN1, BMP2K, BMP7, BMX, BNIP3L, BRWD3, BST2, BTG2, C2CD3, C5, C9, CALHM1, CAMK2G, CASP8, CASP9, CAT, CCDC186, CCL11, CCL23, CCL24, CCND3, CCNP, CD27, CD28, CD86, CD9, CDA, CDCA8, CDH1, CDH24, CDK5RAP1, CDON, CECR2, CENPS, CFAP157, CFAP53, CFH, CFHR2, CGN, CHST11, CIITA, CINP, CLASP1, CLDN1, CLEC3B, CLEC4E, CLSTN2, CNOT11, CORO1C, CXCL1, CYP4F12, CYTH2, DAZAP2, DCAF12L2, DDIT4, DDX1, DEF8, DEFB124, DENND3, DHFR, DHX15, DHX33, DIPK2A, DKK3, DMTN, DNAJC5, DPPA4, DRC5, DRD1, DST, DZIP3, E2F8, ECHDC3, EFCAB9, EFNA5, EGFL7, EGFR, EIF4G2, EIF5A, ELAVL4, ELF4, EMILIN2, ENPP1, ENPP4, EPB41, EPHA4, EPHB1, EPHB2, ERBB3, ERBB4, ESR1, ETFA, ETFB, ETV2, EVL, EVPL, EXD1, EXOSC9, F11, F2RL1, FABP3, FABP4, FARSB, FBXO22, FBXO43, FBXO7, FBXW7, FBXW8, FETUB, FEZ1, FEZF1, FGA, FGD2, FGF2, FGFR2, FNBP1L, FOXA2, FOXF1, FOXP1, FOXP3, FRS2, FUT6, FZD4, FZD6, GABRR2, GALC, GATA3, GBA1, GCC2, GCNT1, GH1, GHR, GIGYF2, GIP, GJC2, GNB4, GPI, GPR78, GPRC5B, GRIK5, GRIN2B, GRIP1, GRM1, GRN, GRXCR2, GSK3B, GSTM2, GUCA1B, H2AC19, H2AC25, H2AX, H2BC10, H2BC4, H4C13, H4C5, HACD1, HACE1, HDAC2, HECTD1, HGS, HINFP, HK3, HLA-DOA, HMGB1, HMGB2, HNF4A, HNRNPA2B1, HNRNPAB, HNRNPD, HOMER1, HPCA, HPGD, HRAS, HS3ST1, HSD17B4, HSD17B6, HSPB7, HTR1A, HTR1B, HTR2A, HTR3A, IAPP, IBTK, ID2, IDE, IFNA13, IFNA21, IFNA7, IFT20, IL12A, IL13, IL17D, IL1A, IL1B, IL31RA, IL5, IL5RA, IL6, IL6ST, ILF3, INCA1, ING4, INPP5F, INPP5K, INPPL1, IQGAP1, ITGB1, ITGB3, ITGB7, ITIH1, ITM2A, ITPKA, ITPRID2, JAK2, JMJD1C, KANK1, KAT2A, KATNAL1, KCNH7, KCNIP1, KCNJ6, KCTD17, KDM6A, KDR, KL, KRAS, KRT19, KRT9, KRTAP19-6, L3MBTL1, LACRT, LAMC1, LAMC3, LATS2, LCK, LEMD2, LEP, LHX3, LILRA5, LNPEP, LPIN3, LRP6, LRRTM1, LSM14A, LSM3, LTC4S, MAP2K6, MAP3K7, MAPK11, MAPK15, MAPK3, MAPK8, MAPT, MBTD1, MCPH1, MEAF6, MED25, MEF2D, METTL8, MIA3, MILR1, MKLN1, MLLT3, MLXIPL, MMP13, MMP26, MND1, MORC3, MORF4L2, MOS, MRGBP, MRPS7, MT3, MTA2, MTHFD2L, MTMR3, MTMR4, MYB, MYH8, MYLK2, NAV2, NBR1, NCAPD2, NCAPD3, NCDN, NCK1, NCSTN, NDUFA13, NDUFB9, NEDD4, NEFM, NEURL1, NFE2L2, NLGN1, NLRP2B, NOS3, NOTCH2NLA, NPHP3, NPHP4, NPM1, NPY, NR0B1, NR0B2, NR1D1, NR4A3, NSD1, NSUN3, NT5C1A, NT5M, NTF3, NTN1, OPN1SW, OPN4, OPRK1, OR11H7, OR2A5, OR2G6, OR2T5, OR4C3, OR56B1, OR5AS1, OR6C4, OR7A5, OR8B3, ORMDL2, OSBP, OTP, OTUD7A, P2RX4, PABPC1, PAK3, PARN, PATZ1, PCBD2, PCDH8, PCSK5, PCSK7, PDCD1LG2, PDCD4, PDGFA, PDGFRB, PDPK1, PEAK1, PF4, PGAM1, PHAF1, PI4K2B, PIAS1, PIK3R1, PINX1, PLA2G4D, PLEKHA3, PLPP5, PLXNA1, PLXNB1, PNPLA4, POLR2K, POLR2L, POM121, PPARA, PPP2R5B, PPP3CC, PRKAA1, PRKACB, PRKCD, PRKCQ, PRKDC, PRKG1, PRKN, PROX1, PRTN3, PSEN1, PSMD1, PTGS2, PTPN1, PTPN6, PTPRD, PYDC1, RAB15, RAB8A, RABEPK, RAP1GAP2, RAPGEF6, RARG, RARRES1, RASA1, RECK, RELA, RETSAT, RGN, RGS3, RGS6, RHOH, RHPN2, RILP, RIMS2, RIPK1, RMND5A, RNF2, RNF207, RNF34, ROBO2, ROCK2, RPGRIP1L, RPL10, RPP25L, RPUSD3, RRAGC, RSPH4A, RSU1, RTP5, RYK, SART3, SCARB1, SCG3, SCG5, SCN1B, SCN3A, SCN7A, SEC31A, SEMA3B, SEPTIN6, SFRP1, SHANK1, SHARPIN, SHB, SHOX2, SHROOM3, SIRT4, SKI, SLAMF7, SLAMF8, SLC15A2, SLC1A1, SLC23A2, SLC25A10, SLC44A2, SLC6A9, SLC8A1, SLC8A2, SLC9C1, SMARCC1, SMARCE1, SMIM14, SMTNL1, SNRPA1, SNTA1, SOD1, SORD, SOX10, SPAG11A, SPAM1, SPI1, SPOCK2, SPTBN4, SRGAP2B, SRP68, SSPN, ST3GAL4, STX1A, SUN3, SUZ12, SYNE2, SYNGR4, SYNPO2L, SYT11, SYT5, TACR2, TAFAZZIN, TBL1XR1, TCAF1, TCL1B, TESK1, TET1, TEX14, TF, TFAP2A, TFRC, TGFB2, TGFBR1, TGFBR3, THOC6, THPO, TIMP3, TJP2, TLR4, TMEFF2, TMOD1, TMPRSS2, TMTC4, TNF, TNFSF11, TNKS2, TNS2, TP53, TPGS2, TPP2, TRAIP, TRAK2, TRIM39, TRIML2, TRPA1, TRPC3, TRPV4, TSG101, TTLL12, TTN, TWSG1, TYRO3, TYROBP, UBQLN2, UCHL1, ULBP1, UNC5A, USP8, VAMP8, VCPKMT, VPS13C, VPS37C, VPS4B, VSIR, WARS1, WDR36, WIPI1, WNK3, WNT10B, WNT16, WNT3A, WWTR1, XPO4, XRN1, YWHAQ, ZC3H12A, ZC3H8, ZEB2, ZFC3H1, ZFYVE28, ZNF335, ZNF423, ZNF655
